Gene lists read by software from the paper's tables and supplementary files (Rummagene). Names were converted to human gene symbols, whatever the organism studied; row order is not kept.

Genes (40): ACOX1 AHCY ANGPTL4 APOB BBOX1 BHMT BHMT2 CBS CP CPT1A CSAD CTH DNMT1 DNMT3A FGF21 GCLC GPX1 GSR GSS HMGCS2 HP IGF1 MAT1A MTR MTTP NFKB1 PC PCK1 PDK4 PEMT PPARA RXRA SAA2 SLC22A5 SOCS2 SOD1 SOD2 STAT3 STAT5B TMLHE
Column: 40104_2017_147_MOESM1_ESM.docx-0-Gene; 40104_2017_147_MOESM1_ESM.docx-1-Gene

Paper: PMC5295218
